Gene lists read by software from the paper's tables and supplementary files (Rummagene). Names were converted to human gene symbols, whatever the organism studied; row order is not kept.

Genes (141): TNFAIP8 ARHGAP18 CELF2 NAP1L4 PTPRC SMARCA2 GIMAP7 TCF7 MS4A6A EPC1 H2AZ1 ITM2A CITED2 NMB INPP4B PEBP1 TUBA3D LMO7 DNAJB14 SREBF2 TIGIT ICA1 BCL6 TIAM1 CYSLTR1 CD84 SERTAD2 RNF14 ANKRD55 TMEM243 SRI FBLN7 ARMH1 LY96 ITGAE RGS2 METTL8 PDCD1 AHI1 TNFSF8 GNG4 LHFPL6 HIF1A ELMO1 FBXO32 CXCL13 CYTIP SESN1 FOXN2 RBPJ SLA CAV1 TSHZ2 FAM107B SEC11A IFI16 CDO1 PTPN13 COTL1 CD200 CD27 YWHAQ SFXN1 NR3C1 TOX2 MTHFD2 TIPARP TAGAP DGKA SMCO4 CTSB CPM PGM2L1 SLAMF6 NCOA7 RNF19A CNIH1 SEPTIN6 MT2A NUDT16 NFKBIA VSIR TSPYL2 ALOX5AP CTLA4 ELAPOR1 ANP32A SH2D1A IRAG2 MAGEH1 CBLB HIPK2 FYB1 CHN1 SESN3 IL6ST CH25H PDE7B CD82 CD40LG IL21 LRRC8D FYN IQGAP1 ELF1 IGFL2 TBXAS1 AKAP13 GPR171 PVALB SRGN FABP5 CHI3L2 ID2 NBN SERPINE2 CD226 SGK1 IFITM1 HSPA6 PASK BTLA CD28 TGS1 RAB9A FKBP5 AP3S1 NFATC2 SLC9A9 DTHD1 TOX BCAT1 IKZF3 THADA ITPR1 SPON2 ITK KLRB1 SYPL1 LIMS1 IGFBP4
Column: 41467_2026_76101_MOESM4_ESM.xlsx-signatures-Unnamed_50

Genes (139): IFITM3 AHI1 ELMO1 CKLF S100A11 SH2D1A ITGA4 AKAP13 IFI44 NAP1L4 CTLA4 EBI3 CD82 CAPZB CXCL13 NR3C1 PLIN2 CD226 IL6ST COTL1 CDK6 CAP1 MTHFD2 ARPC3 GAPDH ACTB LBH HAVCR2 SH3BGRL3 PDCD1 TMEM167A CTSB RHOA CD96 ZEB2 DYNLL1 STING1 UCP2 PSMB3 LAPTM5 BHLHE40 PRDX1 SPTAN1 MAF NUDT16 RGS1 CALR IFNG LAG3 TPI1 CFLAR GABARAP TGIF1 SRGN CD4 ALDOA IQGAP1 LCP2 SIRPG DBI ANXA5 PGAM1 CITED2 ALOX5AP ORMDL3 ZBED2 PGK1 CD59 ENTPD1 MYO7A GNG5 DTHD1 ACTG1 RBPJ VDAC1 MIF BCAP31 PRDM1 FABP5 MSN TOX SLA METTL8 ANKRD28 ADGRG1 DUSP4 CD6 PTPN13 ISCU SMARCA2 RNF19A PKM CCL4 NDFIP2 LIMS1 GPX1 TMSB10 LMO4 SNX9 PSME2 IFITM2 TBXAS1 YWHAQ MYL6 ITPR1 GZMB ENO1 IGFL2 SYT11 CCDC167 WARS1 BST2 BTLA PFN1 GLUL CD40LG TPM3 ID2 CTSD IL21 GALM FKBP5 CBLB IL2RG RGS2 IRAG2 ITM2A SERF2 CD200 FKBP1A PDE7B KLRB1 MT2A TNFRSF18 IKZF3 TIMP1 BBLN ATP5MF ATP5MC3
Column: 41467_2026_76101_MOESM4_ESM.xlsx-signatures-Unnamed_51

Genes (138): ADAM10 HLA-DQA1 NCOA5 TNFRSF4 MTHFD2 GEM NDUFV2 BATF BTLA RBPJ STAM NMB SNX9 GABARAP PMCH DUSP1 HSPA1A CNIH1 TOX PMAIP1 GRSF1 CCND2 IKZF2 HSP90AB1 ZC3H7A SIRPG PDE4D CD82 CHN1 NFKBIA VSIR CD200 IL21R SOCS1 NPDC1 GLCCI1 ARID5A HLA-A SRGN IKZF4 CACYBP SESN1 GPX1 MRPL57 NR3C1 LRRC8D LYST CD79A TIGIT SEC11C GNG8 RGS1 PDE7B BIRC3 CD28 CH25H ITM2A COX8A UCP2 FAAH2 TPI1 PRDX1 CD74 TUBA3D MAL ENTPD1 DNAJB1 HLA-DRB1 RGS2 TNFRSF18 COCH CFLAR SLA TOMM34 HLA-DPA1 GPX4 CPM OAZ1 ARID5B GNG5 METTL8 CPNE2 IGFL2 ALOX5AP SPOCK2 HLA-DQB1 IQGAP1 SESN3 TIAM1 BBLN CLEC2D KLRB1 MAGEH1 ZBTB38 FBLN7 CARD16 HSPE1 CD27 FCRL3 GAPDH EBI3 LMAN1 RNF19A TSPYL2 GK TNFSF13B TANK HSPB1 CTLA4 DUSP4 HDAC9 TMT1A RHBDD2 LBH AHI1 CBLB PGM2L1 PKM CD7 ISCU PARK7 PELI1 MAT2B ICA1 HSPA1B IL2RG CLNK NCF4 SOD1 HLA-DRA ELAPOR1 NAP1L4 HLA-DPB1 F5 TGIF1 THADA ZCCHC12 TOX2
Column: 41467_2026_76101_MOESM4_ESM.xlsx-signatures-Unnamed_52

Genes (144): PDIA6 CD177 NINJ1 ARPC1B ENO1 GBP2 RHOG MYL6 SQSTM1 BCL2L1 MAP1LC3A CCND2 GK RANBP1 ENTPD1 HLA-DQA1 PMAIP1 TIGIT TXNDC17 SLAMF1 TYMP LAG3 PKM GCNT1 MIF SMS CXCR6 REL RAC2 PGAM1 HLA-DRB5 PSME2 HLA-DPA1 CCR8 TNIP3 MAGEH1 IL1R2 FKBP1A VDAC1 CCL22 CCL20 ICOS DUSP4 F5 HSP90AB1 TNFRSF18 LAIR2 HSPA5 PRDX1 SH2D2A CTSC DNPH1 CLIC1 MAP2K3 ALDOA LTA CD74 CD7 DUSP2 ID3 CD59 PFN1 CUL9 GAPDH TRAF1 HLA-DQB1 ZBTB32 ZC3H12A CFLAR LGALS1 IL2RG RELB LSP1 BATF TBC1D4 SOD1 SYNGR2 DDIT4 PSMA7 LDHA IL2RB CST7 SAT1 TNIP2 NOP10 IL2RA HSP90B1 SLC3A2 PSMB3 TNIP1 SERPINB9 ATP5MC1 LTB HLA-DRA PTPN7 ATP5MC3 GEM FOXP3 BZW1 TFRC HSPE1 GNG5 NFKBIA TUBB TAGLN2 NFKBID COX5A FIRRM HLA-B CRADD TNFRSF4 CTLA4 HLA-DRB1 HSPB1 COX17 SEC11C IL21R TPI1 IL32 SDC4 VDR EBI3 CD83 PTP4A3 WDR1 CALR ACTB TNFRSF9 PSMB6 HLA-A BIRC3 CD82 CXCR3 PIM3 PARK7 CARD16 NAMPT CD27 TNFRSF1B NR4A1 S100A4 ZFP36L1 TXN NFKB2
Column: 41467_2026_76101_MOESM4_ESM.xlsx-signatures-Unnamed_53

Genes (9): TNFRSF4 IL2RA TNFRSF9 TNFRSF1B FOXP3 IKZF2 TNFRSF18 CTLA4 IL2RB
Column: 41467_2026_76101_MOESM4_ESM.xlsx-signatures-Unnamed_54

Genes (20): CENPA BUB1B BUB1 PLK1 BIRC5 AURKA CDKN2D CENPF TOP2A CDC25C CDC20 CDK1 CCNF KIF20A CKS2 RACGAP1 CCNA2 CCNB1 CCNB2 CDC25B
Column: 41467_2026_76101_MOESM4_ESM.xlsx-signatures-Unnamed_56

Genes (12): PDCD1 SH2D1A CXCL13 BCL6 FYN CXCR6 CXCR5 CD200 CTSB CDK5R1 ICOS IL21
Column: 41467_2026_76101_MOESM4_ESM.xlsx-signatures-Unnamed_57

Genes (7): FASLG PRF1 EOMES GZMB GZMH TBX21 GZMA
Column: 41467_2026_76101_MOESM4_ESM.xlsx-signatures-Unnamed_58

Genes (16): APBA2 KLRK1 KLRD1 KLRB1 CTSW APOL3 DUSP2 RUNX3 KLRF1 RORA GZMH GZMA ZBTB16 SIGIRR NKG7 GNLY
Column: 41467_2026_76101_MOESM4_ESM.xlsx-signatures-Unnamed_59

Genes (19): ANXA2 LYSMD2 GLIPR1 EEIG1 RSAD2 ANXA1 S100A11 CCL5 IFIT2 KLRB1 S1PR1 TGFB1 GYG1 IFIT1 VIM CXCR3 IFIT3 PERP ALOX5AP
Column: 41467_2026_76101_MOESM4_ESM.xlsx-signatures-Unnamed_60

Genes (20): IL2 IL6 IL1B PTGS2 GZMK PRF1 GZMB IL1A FASLG TLR4 TBX21 TNF GZMA CCL20 CCL3 CCL4 CD8A IFNG CCL2 GZMH
Column: 41467_2026_76101_MOESM4_ESM.xlsx-signatures-Unnamed_61

Genes (97): IFI30 GMPR RNF31 EPSTI1 HELZ2 OASL B2M CXCL11 IFI35 RSAD2 DHX58 TRAFD1 IFI44 SP110 MX1 TRIM21 NCOA7 STAT2 IRF9 CNP MVB12A CMPK2 NUB1 PSMB9 C1S PNPT1 LY6E HERC6 IL7 SAMD9L ADAR RTP4 IL15 PARP14 IRF7 PARP12 IFITM2 MOV10 DDX60 CXCL10 CD74 SELL PSME2 EIF2AK2 GBP4 GBP2 IRF1 CSF1 IFITM3 LPAR6 ISG20 IRF2 TENT5A PSME1 TMEM140 PARP9 TXNIP CMTR1 IFI44L CASP1 IFIT2 LAP3 UBA7 PSMB8 PSMA3 SAMD9 RIPK2 IFI27 IFITM1 OAS1 IFIT3 WARS1 CD47 SLC25A28 ISG15 PLSCR1 LAMP3 BST2 CASP8 TDRD7 UBE2L6 TRIM5 TAP1 PROCR NMI ELF1 IL4R TRIM25 HLA-C BATF2 CCRL2 TRIM26 USP18 OGFR LGALS3BP TRIM14 IFIH1
Column: 41467_2026_76101_MOESM4_ESM.xlsx-signatures-Unnamed_62

Genes (96): HLA-DPB1 PIK3CB PSMB10 CHUK HLA-DRB1 PSMB6 RELA PDPK1 PSMA5 PSMA2 PSMD6 NFKB1 HLA-DRB5 UBE2D2 TRAF6 MAP3K7 PSMA8 MALT1 UBA52 CD3E PSMA4 PSMA6 SEM1 PSMD7 HLA-DRB3 UBC PSMD8 PSMA7 PIK3R2 PSMD13 PSME1 CDC34 IKBKB RIPK2 PSMD9 UBE2N UBE2D1 PIK3CA PIK3R1 CD3D HLA-DQA1 PSMB8 PSMD3 PSMB1 PSMC6 PSME3 PSME2 HLA-DRA HLA-DQA2 PSMA1 PSMC4 HLA-DQB2 INPP5D CARD11 PSMF1 PSMD5 CD4 PSMB9 BTRC PSMC2 PSMD14 BCL10 PSMC5 PSMD2 PSMD1 NFKBIA PSMB2 PSMB7 UBB PSMB3 PSMC3 PSMC1 SKP1 PSMA3 IKBKG TRAT1 PSMB4 PRKCQ CD247 PTEN PSMD10 FBXW11 PSMB11 CUL1 UBE2V1 PSMD12 TAB2 PSME4 PSMD11 PSMB5 LCK PSMD4 CD3G HLA-DRB4 RPS27A HLA-DPA1
Column: 41467_2026_76101_MOESM4_ESM.xlsx-signatures-Unnamed_63

Genes (39): CREB1 CDC37L1 DNAJB9 BAK1 DNAJA3 CDC37 AHR BAX AHSA1 DNAJB12 BAG3 DNAJA4 CDK5 DNAJC18 DNAJA2 DNAJB2 DNAJB1 BMAL1 DAXX DNAJB6 BAG2 CYP2E1 APOA2 ADORA1 CAMKMT DNAJC7 CYP1A1 APAF1 DNAJC2 CHORDC1 DNAJA1 BAG4 CSNK2A1 DNAJC10 APOA1 BAG5 BAG1 DNAJB14 BCOR
Column: 41467_2026_76101_MOESM4_ESM.xlsx-signatures-Unnamed_64

Genes (2440): KLF6 PGM2L1 EML2 GPR18 NKX3-1 FLT1 PTPN9 ID2 ZSWIM8 CD24 NUPR1 SYTL3 SDCBP2 HHAT POFUT3 IL4I1 OSBPL7 SMC4 SCD CTLA4 FSTL3 CST7 ASAP1 CALHM2 SRI DPH1 CALM3 ANXA9 STAT5A DTHD1 ZC3H6 DPY19L1 GAPDH ST3GAL4 FAM50A CDKN3 ADAM15 ZNF285 RFLNB PGK1 APP PHACTR2 TK1 N4BP1 LRATD1 PHTF2 RALGDS NCKAP1 MPRIP LYRM4 LRBA PRR5L SLC2A6 CSF1 THADA TRIO UBE2C GADD45B RORC ITGB8 RTL6 ZC3H12B NRARP FDXACB1 SYTL1 DEPDC7 HIPK2 YIPF3 RB1CC1 SLC22A17 SMOX PTPRJ HMGB3 LYST CPD SNX6 TNFSF4 COL6A1 PIMREG IGSF6 ABHD12 TWIST1 FBXO4 RABGAP1L ACTG1 GRB10 CCDC112 PROSER1 RNF167 CBLB CYSLTR1 ARL3 CMKLR1 ZNF324B GRAMD4 PAM PON2 ACLY PMVK MFHAS1 DRAM1 ABHD14B MINDY2 BCL7A LRP10 MYADM CBFB FAM107B H2AZ1 PDAP1 RAD54L SLF1 ARHGEF3 SIK3 MSI2 SERINC5 BARD1 SCRIB ATP2B4 NOTCH2 CBLL1 HMGN5 CEP85L FAM234A FAM120A FBLN5 NIPAL4 PKM AAGAB RIPOR3 GPR174 SLC1A5 CTSA RNF144A TRAPPC10 SAMD3 NCAPG PRDM1 TOGARAM2 FHIP2B H4C12 CAMTA2 RGS16 ADAP1 STK17A OTOF THBS1 RARG CCP110 PDGFD PPP6R3 INPP5F PPARG TAF4B MPST OSBPL8 DEGS1 ZNF300 NLRC5 SLC75A1 SMARCD3 ZAP70 HTRA1 BACH2 ITM2B B4GALT5 SLFN5 SCML4 TMEM200A SGK1 OAT RDH10 ASXL2 RHOA TARS3 UTS2 TRAT1 NME4 ABCC10 SLC35F2 CASP10 ARHGEF28 CUTA STARD10 IL12RB1 NAALADL1 GBP1 MGLL MCRIP1 ICAM3 CELF2 RXRA MSC C1orf216 CHEK1 DTX3L CACNA1I CD276 ZNF440 ATF7IP PDE7B SCML1 CMIP MFSD6 AGR2 AMOT FLI1 GPC3 GTSE1 APOL3 HMGCL ORMDL3 GAS7 CAMK1D SLA SPRY1 BCAR3 CREG1 AIM2 PSRC1 GPR108 ATL1 SEC11C HDIP1 PTTG1 CLEC2D FCGR2B MCM2 MAP3K20 PSMB9 TMEM59 PLEKHG1 ANO9 METAP1 HAUS1 KDM1B GPR34 CDH24 REEP3 SYNGR3 ZNF823 TMEM106C BTNL8 NFE2L3 MDM4 MLF1 FOXB1 CD58 PLAC8 NBPF12 BRD3OS SLC4A2 NTS SEPTIN8 FBXO34 C2CD4B SIAH2 PDLIM2 CMTM8 TNIP2 NR3C1 TRPT1 TOR1A TRAPPC3 C16orf54 RAP1A MNDA PHEX ZC2HC1A SPATA20 NEDD9 DENND3 AMIGO2 TMPPE FCRL6 RNF115 IQCC SMG1 ZNF688 SLC2A8 ARL4C SDSL ANKDD1A NIN PVALB ACTG2 BCL2L11 SPIN4 PLEKHF1 WDR43 CCDC88C NAB1 NEBL TET1 IFIT3 MYO1F NR3C2 GPSM1 KDM5C PSD3 CALCOCO1 STYXL1 UAP1 RAB27B UBE2T TCEA3 SLC8A1 CKAP2L S100A4 TFF3 ZBTB17 PLEKHO1 TRIM44 TMEM108 PTK2 ELMOD1 STAM BNIP3L REV1 TOX2 PATJ SS18L1 SLC60A2 PTPN14 ZFP36L1 GRAP2 IL7 CERK KIAA2013 NMRK1 CCDC74A ZNF365 JPT1 CD226 PKMYT1 CPM FBXL16 ZFAND2B SEMA7A CD84 CD1E NMB CHN1 HK1 GOLGA7 APEX2 NETO2 TRIM61 ATOH8 KIF21A EDARADD PHF13 DOCK11 CRYBG1 SPATS2L RASSF3 HECTD3 CAV1 DLL1 MORC4 PLCB2 CCL3 WNK1 EFHD1 ZNF14 CCND3 CTBP1 IL15RA GAB3 TAP1 QSOX2 SLAMF1 MCAM BNIP5 F8 ALDH18A1 EVC2 GOLGA5 PDE4B OPTN TGIF1 ATP8A2 HSD17B7 LCP2 KRT19 ABCA7 CLIC1 GZMM DPP4 KRAS AGPAT5 TAF1 RRS1 NFIL3 NUP58 PIGX MAF HS3ST3B1 ACBD4 LFNG GLIPR2 MREG MSLN FOXP4 GGH PLD4 ADARB2 SETD5 POU3F1 TNFRSF9 R3HCC1L C6orf89 PALD1 GPR19 CSTA MTA2 CDCA4 AGAP3 ICOS CISH CREBL2 SOD1 ECH1 NFIC DNAAF9 LIMA1 BMPR2 SLC6A6 DNPH1 AQP9 TLK1 FANCG LPXN ITGAL TCHP TEC IFI44L KRCC1 GPI GNAI1 PDP2 PCGF1 UBXN7 MYO9B SLC6A8 PACS1 EVC CD3D CLPP ATP6V0A1 SKA2 PCBP4 GYPC SMARCA2 VDAC3 MIEN1 MZF1 TMIGD2 LIPN CD28 KIF3C BSG VSIG1 P2RY14 DUSP6 GNG7 ZNF592 ZFP36L2 ADAMTS17 TMEM14C TXK ITM2A YPEL1 MYH9 MID2 ATP8A1 RAB20 GAS6 COXFA4L3 RASA1 TMEM123 BLMH PTPN11 ISYNA1 CTSC EVA1C KIF20B CHST11 ANKRD44 EPAS1 HDC ESPL1 NQO1 NINJ2 GBP5 CPNE2 NHS ECHDC3 SH2D1A AASDHPPT SLAMF6 SARM1 SNAP47 CCL4 SMAD7 GZMA GNGT2 KLF7 NECTIN2 AOAH HDX KSR2 DEPDC1 APOBEC3F BAIAP3 SFMBT2 PHF20 HPGDS HBB NTRK2 RECQL4 KCNK6 TMEM120A MAL ARMH1 SMC3 CHAF1B TSEN54 CEP41 ZNF281 CFAP36 PRR5 ADPRM E2F3 FHL1 NOP56 CD40LG PSTPIP1 COPZ1 TSPAN18 ZNF502 FYCO1 SMURF2 FSTL1 GOLIM4 CD247 ITPR1 C17orf75 MYO5A RGS5 CCNA2 IL6ST TUBA3D VPS52 MAST4 PDIA6 PARP8 CPSF2 RHOU TPD52L1 TIAM1 IFIT1 IFNGR1 CDT1 GFOD1 NCOA1 ELOVL5 STN1 GNA11 SOCS1 ARHGAP5 STMP1 SAMHD1 TTC5 STAC PPOX TMSB4X GPR25 TBL1XR1 GASK1B WWTR1 ZFYVE28 CR1 POLR2K RYR1 PCBP2 TPI1 KAT2B FCGR3A SMAD1 IL21R WDR76 ASF1B HPRT1 CD5 NR5A2 PELO NSD1 PLAT MGAT4B NFATC2 ZMAT2 FANK1 TPRG1L MBLAC2 ZNF692 AGMAT EPS15 RGPD2 HACE1 GINS2 DENND1A THY1 SLC16A5 BCAP31 ABHD4 ZNF10 ZNF439 CD37 H6PD SSBP4 HECW2 LILRA2 ZNF703 CAB39 INPP4A FBXO43 ETV7 MLH1 CLOCK DALRD3 CIB1 SDF4 MBP PTK2B LAMB2 WEE1 UBR7 DEPDC1B ITGB1 PIK3R1 KLF5 LUZP1 KIAA0319L RASSF1 MAP1LC3A GDF11 UFL1 STARD4 CD69 CSF1R PLCD1 EEF1D CERS5 ADH5 CDKN2C SLC25A44 SH3RF3 CD4 TSC22D1 ARMC12 MDFIC CAPZB ARHGAP45 HENMT1 AP3M2 PRPSAP1 CAPN2 ACAP1 PRKAR1A SESN3 SOCS2 PRKAG1 RGS1 RAB11FIP5 FAS DARS1 FNBP1 BTLA ATP1A4 DYNC2H1 SAP30 CDK5RAP2 AFF1 TNRC6C KIFC3 REG4 TC2N FAM110C ASB6 CDK14 IFITM2 LAMC2 RHBDD2 SARDH EIF3A PRELID2 ZNRF1 NDRG3 GIMAP8 NCF4 ATXN7 ARSG MS4A7 IQSEC1 NEK7 AKNA TAF9B GPR161 SACM1L NBN DYNLT1 ITK HMGB2 PCYT2 MRC2 VMP1 RRM2 KIF5B NSD2 RINL RAB27A SESN1 PIM1 RGS9 TSPO FARS2 SLC5A5 TXLNB EPCAM RYR2 ABCA2 STAT5B KLRB1 DGKH TTC38 RAP2B FYN TNPO3 STAP1 HSD11B1 KANSL3 OSTF1 IGFBP3 FASLG SPECC1L PRDM8 RNF213 PBXIP1 FRMD4B PPP1R7 AURKB GRAMD1C CYP27A1 DUSP4 TIMD4 TMEM129 TRERF1 CMC2 NLRP6 SGSM1 SLC35D2 LY6E TBX21 ZBTB38 UBR5 AP2M1 CNNM3 CAMK1 DYRK1B LGALS1 UNG CD82 PSMB2 DPP3 CSTF3 EPHA4 CPTP TINAGL1 GNAQ NDUFS1 ANKS1B CLEC12A PGGHG TMEM86A STXBP1 CD200R1 VWDE FAM78B C21orf91 ZNF22 ZNF576 CCND2 PDCL CCAR1 TLN1 PLK2 SYNE2 SLC16A3 ENOX1 GEM ALDH3A2 TNK2 KCNH3 PPP4R1 PREX1 IKZF3 ATP1A1 BRD3 SRGAP3 TGFBI CTSL ESR1 FXYD7 DUSP23 HAVCR1 GMNN CALCOCO2 SCARB1 FKBP8 TSHZ2 PTGR1 PALLD FOXM1 ZFAND3 DENND5A FRAT1 TMEM50A MAMLD1 SPAG1 ZNF683 ZNF217 EML4 ALOX5AP MAGEH1 ST13 HSPA12A TIMP3 HEMK2 CCDC71L PLXDC1 LBH RASL11A STIM2 SPEF2 PRAG1 SRPRB FTCDNL1 ELK4 ABCC3 USP34 PROB1 SMIM3 AAK1 USP6NL TIGD1 KANK3 VCP DNASE2 TNFSF13B ADAMTSL5 GABPB1 SYTL2 ELF1 RND3 SEC14L2 CSNK1G2 NOP53 PANK4 DNAJC9 ZCCHC10 SEC22C XCL2 KRT17 NEK10 THEM4 BAZ1A COL5A3 TRIB2 SF3B3 NAA30 YWHAB MAPRE2 CNN2 CD8A MECP2 IL18R1 C3AR1 ANXA6 LSP1 OSBPL3 CRMP1 MYL6B PIP4K2C MYO6 NUF2 CD300LB MS4A6A MAP3K9 KEAP1 ZNF74 FXYD5 CD101 PBX4 DGKQ TMEM60 SEM1 TCTN1 MIS18BP1 CDYL2 ITGA1 PARP1 SLC35G1 GPNMB TDRKH HOPX PDCL3 TNFRSF18 CRISPLD2 ROBO3 XPOT RNF187 RUNX3 CRACDL SEPTIN3 IP6K2 NFAT5 SLC9A9 LDOC1 ATP6V0E2 MSX1 NECTIN1 NELL2 RGS3 TNFSF12 PPP1R2 EEIG2 MYL12B STK24 EML3 TNFSF8 CARD16 LRP12 RALBP1 CASS4 RFFL FOXP3 E2F6 TRABD2A ZEB1 COLGALT2 JAKMIP2 SRGAP2C NXF1 SYT11 PDE4DIP YEATS2 ADAM10 CTNNA1 TGDS ZCCHC12 EED SMS TMEM170B RNF14 MOSPD3 NCK1 MYO7A SLC25A46 FZD3 TMBIM6 LAX1 REST PARP15 SLC4A7 RIC8A COL6A3 FAR2 MAT2B PGAM1 TMEM39B HLA-B PPP2R5C RBMS3 PRKCE CXCL3 GPRC5A GLDC DTD1 SPP1 RAB28 BHLHE40 RAB37 CDKL2 TRPS1 AFTPH MEST SELPLG SH3BP5L CCL4L2 GREM2 METTL15 SRSF4 PRMT2 NSMCE4A RARS2 SLC39A8 IRF8 ZBTB10 LILRB3 CLDN4 IGFBP4 CHST7 PELI2 VIM JARID2 RILPL2 LCK PVR DOCK10 POU2AF1 ZBTB32 ARAP2 PEAK1 JADE2 CFLAR CREB3L2 CENPF ANKRD22 TNFRSF4 TTBK1 FAM174B VPS54 ASB2 GBP2 BATF PRRC2B NDC80 SLC16A1 ARHGAP10 TRAPPC1 APOD NCALD HFE RGS2 IL6R MACROH2A2 NCOA7 CD44 APOBEC3G MPZL3 CD8B2 GIMAP7 TERF2IP RPN1 FZD6 GNAO1 C1orf162 SSH2 LRMDA ANKRD13A MARCO CDCA7 RBMS1 ZNF233 ANO6 IL2RG ASPM SPPL2A FAM89B PPP2R5D AGTRAP MICAL1 MPP7 TRO TAB2 LRRN3 PTPN1 ZNFX1 PTPN20 VPS16 TNS3 ALDOC ZNF670 PNPLA7 MEAF6 ARHGEF1 CCSER2 PKIA MME CBX5 FAM43A CLIC5 IL4R ELAPOR1 TP73 INPP1 TNFRSF25 FBXO10 SYNE1 LRP5 UBXN10 SH2D4A DEF6 EMB DMTN MSRA ZDHHC14 FNBP4 CD3E CDC20 PAQR4 FOXO1 MAL2 VCF2 EPOR WDR54 DUSP16 PRDX1 ZMYND8 SGMS1 LRRC8D PFKFB3 LGALSL TADA3 SIGLEC14 LUC7L IRAK3 IFI35 EHD3 MBOAT2 FGL2 SH2D2A GLE1 SLCO2B1 NAP1L4 MSX2 USP37 SUOX MAGI1 DCTN2 BICDL1 RHNO1 PCLAF NABP2 DRC2 CSGALNACT1 CDV3 CLIP1 SLC66A3 CRACR2A AFAP1L2 RBPJ NPAS2 PCNA FAM124B SSBP2 VSIG4 ANXA7 ADAMDEC1 LOC102723407 KLRD1 NRP1 TENT4A TP63 TMEM179B FZD1 CUL7 ZNF248 STING1 GNPTAB DEK ALG12 SUPT3H JAK3 VIPAS39 FGFR1 SLAIN1 C1R LGALS8 LMO4 BCAS3 S100A11 CHST10 FBLN1 FANCA RNF34 ST6GALNAC3 XAF1 P2RX5 RAP1B REX1BD TYMS GPRIN3 PLD1 TSPAN14 BATF3 TNF TFEB ODF2L CXCR5 IFFO1 ENTPD1 PCK2 TECPR2 APOL4 PRKCQ SLFN12 RAPGEF1 TTC9 LDHD HIF1A FPR2 MID1IP1 GSAP C2CD4D KIAA1217 TGFBR2 ZNF250 SLAMF8 HECTD2 IKZF1 PHOSPHO2 CHMP2A PEX12 EFCAB13 LAIR2 TRIM35 CSRP1 CHMP1A TMEM140 OLR1 MYH6 CLDN5 BBS12 RASGRP1 PLXND1 PNMA5 CXCR2 PDLIM4 RNF207 TASOR PRKAR2B CEACAM5 PLXNB2 DCP1B BLM SLC25A12 TNIK DMD ASB3 INPP4B DTWD2 GSDME CTDSP2 POLR1H ST3GAL6 OSM TG DIAPH3 CCDC28A CDKN2A RFC5 TESC ALG10 RNASET2 KHK PM20D2 ARHGEF12 PLAAT4 PTPN7 TMEM43 DDB2 ZNF616 KIF23 USP36 TXNIP RCSD1 IQGAP1 IL13RA1 ZNF407 TSHR ITGA4 PHYKPL WBP1 TM2D3 GLRX2 CREBBP H2BC15 FAM78A EREG ISCU C17orf107 GPR35 KAT6B SLC25A22 ARL6IP6 SPOCK2 LLGL2 BIVM PTPRN2 NKAPD1 CTHRC1 EEF1AKMT3 CASP6 KDSR KDM5B CCL22 LOXL2 SERPINB6 AXIN2 SERPINB8 SMYD3 DFFA DUSP12 ZZEF1 CRTAM WIPF1 CA2 COL6A2 KCTD3 UNC13D TRAF5 ZMAT3 GLUL FANCI ACER1 DIAPH1 PHC1 CEND1 MAN2B2 IFI16 EPHA2 MYCL PHF21A PARP6 CCL5 IL24 CD81 ZC3H7A ACSL1 DHRS7 BRD1 PMM1 CDH23 MANSC1 KPNA4 H1-0 SLC2A3 KMT5C CH25H ARHGAP4 MRFAP1L1 MIMS1 DMWD CD14 MAD2L1 OGG1 COG4 CCL20 CLDN3 PHLDB2 GPR65 PDGFA THEMIS ITGAE PDCD1 TMCC2 BRPF3 HLF MAST2 RORA GRAMD1B HIVEP3 STK11 TMEM64 HIC1 VOPP1 IL18RAP UTRN KIF18B CD83 ZWINT PPP1CC METTL9 RIMKLB AFAP1 SELENON COA1 RBM19 NPTXR CASP4 HDGFL3 CHI3L2 MKI67 CCR4 TIMMDC1 TMEM185A IQCH SLC18B1 NLRP3 SERAC1 PLAGL2 SIT1 DDX59 IL1R1 IGHMBP2 HADHA MAP3K4 ZDHHC2 ARL16 STK26 MARK3 CAPG BEST1 MICAL2 CAB39L CPNE7 MMP12 MBNL3 LIMS2 TNFSF14 ELK3 PIM3 USB1 EFR3A MZT2A TBC1D7 COQ10B ST6GALNAC5 APPL2 ATPAF1 MVB12B ERN1 KCTD11 MYL6 CLNK REEP2 XCL1 RTKN2 SOCS6 SERTAD2 ITPRIPL2 DEAF1 TRIM2 ZBTB5 ASCL1 CXCR6 CFDP1 SULT1B1 CALM1 METTL8 NRBP2 RNF166 CFAP20 L3MBTL3 DLGAP5 ITPKB HEBP2 PTPN13 ESD CDO1 GPR171 CLDN12 TXNDC15 NABP1 PRF1 TYW1 ESYT2 IFITM1 TKTL1 PPIP5K1 ZNF324 BCL7C NR1D2 SLC33A1 GRAMD1A CORO1B AGA C18orf54 IFNG ITPRIPL1 NUCB2 SRGN DYNC2LI1 LPAR6 LMCD1 C12orf60 GDE1 APOBEC3H FBXO32 DOK4 CEBPB CEP85 BRK1 REC8 GIPC1 ZNF282 TTK TMED8 ALAS1 GPR132 GLCCI1 TAPBP HPGD ROCK1 PSMF1 F5 CDK1 MOB4 ELK1 ZNF146 CLEC2B ARPC2 SLC30A3 ABCB1 PLP2 COL1A2 CD96 HMOX2 ALOX5 PNMA1 NEDD4 ARPP19 ELMO1 SS18L2 HNRNPL PTHLH DDX60 VEGFB TMEM107 PLEKHG3 OASL TMEM71 SGPP2 PER2 NCS1 CAPN1 ZBP1 IL18BP ACYP1 CDK5 TNFRSF21 AMMECR1 DBNDD1 EBI3 SGSH LATS2 ATP6AP2 TENM1 PRCP BLTP1 ZNF652 COQ8B YJU2B LTB4R TMOD1 PLSCR1 ETV1 TIPRL KNL1 SHLD2 TAB3 CHRNE STK39 ZNF777 SPG21 SAMSN1 GATA3 CAMK2N1 TRIM14 SIRPB2 GIMAP4 TRIM59 H2BC11 LGALS3 PLEKHA1 EOMES OSBPL10 NIPAL2 MTO1 FKBP11 COQ10A ELOVL1 TRIM8 PRKCH SPARC PTGDR AGK PTPN22 ADAM28 VNN1 SHISA5 FLII FKBP5 NEIL3 FLNA NSG1 ITGA5 TRIM11 ATXN1 TRIM16 SLC4A1AP C12orf56 RNF227 SLCO5A1 SPC24 LIF CIRBP PIK3R5 TPCN1 SMIM35 PPWD1 RAD51 LRRC2 OGA MMP17 GBP4 ATP9A CRY1 FDXR AKAP7 VCF1 HNRNPUL1 BCAT1 CD1D SPAG9 LRRC37B NLGN2 MACF1 GAPT EMP3 GET3 GIMAP6 STAU2 DAPK3 RNF130 ESCO2 SEMA4C PITPNC1 KIF15 ATP10A DUSP28 FRY MT1E ANKRD28 MYO1C PLA2G4C CCRL2 PRKCZ PTGER4 PYHIN1 OSBPL5 CA5B MRPS31 LPCAT4 CD151 CXCL13 MCOLN2 NCAPH UBXN11 G0S2 PLEKHN1 TLE2 ACO1 NUDT16 CDKAL1 YWHAH UBE2O SEMA3G SH3BGRL3 CHFR FCER1A CLSPN RAB35 CCSAP LRRC8C EIF4EBP2 KIF2C CD109 PCTP MEX3C KLRG1 D2HGDH STARD3 TP53INP1 TKFC MARCKSL1 WRAP73 ACAT1 IL2RB TSPAN31 TANK NECTIN3 TBC1D4 BIRC3 NLRX1 ZDHHC13 CLIC2 PDZD11 MYCBP2 SERP2 ACP5 TGFBR3 B2M EGLN3 VCAM1 CCDC136 CITED2 OAS1 SNTB1 FCGR2A CSTPP1 CEP15 UCP3 ESAM CD163 SREBF2 KIF11 COMTD1 KHDC1 SLC20A1 ATP6V1E1 TSPAN17 STK10 CTSW ZDHHC18 SORBS3 CSF2 SH3GLB1 GALNT10 LONRF2 ACSL6 HCLS1 MAP4 HOXB3 LASP1 CDCA2 BRD10 RTCA BTBD10 CD59 GAREM2 ANXA1 PDCD1LG2 TFEC ATAD2 TRPM4 STX8 PLXNA3 ZBTB16 N4BP2 LHFPL6 CDK6 GLUD1 ADSS2 SPTAN1 UHRF2 TMEM244 SFXN1 SGSM2 IRS2 APMAP CADM1 ABAT FABP5 POLR2J2 UBASH3A SP140 AHNAK PHF19 SETBP1 PSME1 NUDT5 CLDN15 PITPNM1 CEACAM1 ST8SIA1 SIPA1L2 SH3KBP1 SMAD3 HS3ST1 GFER GALM PAG1 SARAF APOL6 RCAN3 SRGAP1 CCNE2 AKAP11 CHAC2 NTRK1 ZSCAN26 B3GAT1 IQGAP2 SLC15A3 TMCO1 GPR137B RASGRP2 ANKRD35 PAK2 MAP2K6 PIK3R3 RGL1 RHOH PMP22 FRMD4A CHD7 TCAF1 GNLY VDR NUDT14 PLA2G6 DZIP3 THEM5 SAYSD1 STOM C1S TBC1D2B MTERF2 SPON2 TMEM121 RELL1 HIPK1 SYNJ2 FAM89A DERL1 ATP11B SMCO4 EPG5 PPP1R12A DAPK2 MBNL2 MICAL3 CCNQ PHLDA3 B3GNT9 COL9A2 IGFL2 ADGRE5 ZFYVE9 PLPP5 OAS3 PCYOX1L TLE1 FAH GFI1 CD200 EFNA1 POR AKTIP NEK2 HACD1 RHPN1 ARHGAP33 TAB1 SUSD6 HEATR5A FAIM2 TMEM243 ST6GALNAC1 DSG2 CRYZL1 WDR86 TSHZ3 B3GALT2 EIF4E3 AFF3 MYO5C ZG16B P4HA2 WTAP CHST12 EFNB1 THAP5 APBA2 NAP1L2 CYP7B1 SOX5 SQOR MARVELD1 ITGA2 DYNLL1 DENND1B PHLDA1 FUCA2 UNK WASF2 ACTA2 GZMB FLT3 SUFU PANK1 SELENOT NUDT18 MEAK7 PICALM PLGRKT TBK1 APOE PTP4A2 GLIPR1 LAYN CCDC6 RAN COTL1 FUT8 GFUS WDR7 PODXL PPM1G MYO1B ANXA5 ARRB2 ZC3H12D LITAF EPDR1 TBXAS1 SGCB SNCA VIPR2 LMO7 ECT2 TNFAIP3 RFX8 APOBEC3D ING5 PLIN2 DCP2 TROAP PCNP GLB1 ZNF746 PTPRM SLF2 YAF2 RUFY3 CKAP4 CRIM1 GNG2 RETREG1 CYB561D2 PROK2 TATDN2 PRKX UBAC2 CCR8 AHR CORO2A MGAT4A TTLL5 RAB31 F2R TMSB10 TCF7 CIT PKP2 MUS81 STAG3 DLG3 MCUB TFDP2 ORAI2 ITGB7 NFIA SKIL IL2 EXO1 CSF2RB CCDC167 CANT1 ANPEP CD46 TP53BP2 FLT4 BIRC5 ZNF831 CYRIA IL12RB2 KIF13B THYN1 CXCR4 COL5A1 OTUD7B BRCA1 ARHGEF19 NDFIP2 IPO13 NCR3 HLA-A AKAP13 SLC25A30 RFX7 SINHCAF GALNT1 PDE3B EMID1 MAP4K1 VSIR TSNAXIP1 BUB3 GPR68 SATB1 MAOB PPP3CA CD3G ANKZF1 RGS18 CENPA ACSL4 FOXC1 ADA2 AHI1 S100A16 SLK ZEB2 USP18 PIP4P2 PRRC2C TBC1D10A PRKAG2 DNAJB14 CLCN4 GIMAP5 ADAM19 NFATC1 RSAD1 KCNQ5 ZNF75D EFL1 MAP3K12 CNN3 SKAP1 DR1 MCTP1 KRT86 MPZL1 CDH1 CHRNA1 AGFG1 DAD1 DPF3 PCED1B ST8SIA4 CTSD RESF1 CASK DOCK8 DCBLD1 ALPK1 TREM1 CCNDBP1 ZNF783 SLC4A3 DCAF17 BLVRA TNFSF11 B4GALT3 CD244 CYTH1 TMX4 PPP1R3F PLAG1 RNF19A CLU ANKRD33B TOP2A GCLM TIFA LAMA2 SECISBP2L TUBA4A TNFRSF13B TRIP4 RCAN2 ETNK2 PRKRIP1 C1orf198 LCMT1 POMT1 DCUN1D1 ERO1A RER1 RBL2 VAMP4 ARF6 NIBAN1 TNC TGM2 P2RY13 HNRNPLL SFI1 ZKSCAN2 WDR73 NBEAL2 MTUS1 BMAL1 POGLUT3 CNOT6L KLF12 FBLN7 STAT4 ANKRD55 ARL6IP5 PEX26 KLHL25 SLC39A1 HMSD ORAI1 GNG4 TMEM101 TTPAL NCK2 TSPAN2 GSR PPM1M PTGS2 HLA-C IKZF4 MXRA7 BMERB1 CCR6 C12orf75 PXN AIFM2 ADNP ARHGAP35 AK1 AGPAT3 STARD3NL DMC1 DHRS3 TMEM216 SH2B3 NDRG2 RARA KCNA3 ADAMTS10 CRYBG2 PLXNA1 KCNN4 CC2D1A PTGR3 ARL6 PWWP2B HMGN4 TGFB1 ADGRG1 CAPN7 GZMK OGFRL1 ATP8B4 ETS1 CD40 SDR39U1 GPR27 IL32 ICA1 TIGIT LPIN2 APH1B TMEM204 SCO1 CD6 AGFG2 SV2A HSPA6 EVL TMBIM1 ZWILCH GDPD5 SIRPG PDE4D SNTB2 C14orf132 KIAA1671 TNFRSF10A EVI2B SEC11A ING1 CCNI2 SYCE1L ASTN2 CDCA3 SHLD1 RETSAT SDK1 RACGAP1 TMEM187 EXPH5 IRAG2 FARSB GADD45G IL21 FBXO2 IL23R LIPC ARID1A MYL12A ACTR1B FHIP2A DCXR PRAF2 KCNK5 NUGGC KCTD17 KIFC1 CHST2 KIFAP3 CEBPZOS CLECL1 EID1 TSPAN5 PCNX2 LIMS1 RAB39B GPR160 EMC9 DTX3 OTULINL ZNF749 ANK3 IFI6 HBA2 KCNJ15 HAVCR2 CCT6B TTC22 RAD21 MAP7 FYB1 CEBPA POLR3C PNO1 F8A1 C3orf18 CD1A LAG3 WHRN CCDC159 TPRG1 SNX9 CASP1 IER2 ELOVL6 GLB1L3 CD27 BTG3 GCNT4 SQLE TBCD LATS1 KBTBD4 ZNF598 RHOC ECHDC2 SIGLEC7 TMEM167A AUH SLC41A3 BCL6 CENPM TOX ELF3 OGDH LPGAT1 NPDC1 ADAM8 FGFR2 FAM135A MBD6 SDC4 TUSC3 ITGB2 GDI1 BROX ABI3 TPPP3 ZNF827 SURF4 BORA TNIP3 AP4E1 ASB13 CD70 PEDS1 CPA5 SLC27A2 AKAP5 GAB2 NUDCD3 VPS13A ZSWIM5 DNAJB5 CSAD RETREG2 SELENOW CES1 APOBEC3C NHERF1 WSB2 LRRC75B SLBP JAKMIP1 RUNX2 IRAK2 KIAA0513 MBD2 PLXDC2 LMF1 DDX19B RASGEF1A ARHGAP18 MKLN1 TMEM181 CLSTN3 CA11 ZBED4 CD53 GMPR RASAL3 USP4 AP3S1 NIPSNAP1 POLR1E CTSH PLEC RPP40 TNFAIP8 WWP2 CHRNA6 HGS ZBED2 EPSTI1 HJURP IL17A IPCEF1 KIF14 CCR1 LAPTM5 CYTH3 AREG PTPRC TUBA3E CLIC3 CDR2 TIMP4 C9orf72 GLMP MT2A CEACAM6 EPHB6 FAM53B PLEKHA5 PLK1 RAB33A SLC16A4 ELP3 NAXD PLCL2 PTPRA FURIN LDB1 USP39 SMIM29 BFSP2 ABHD2 BTNL9 TMEM87B TMEM164 SLC40A1 FPR1 CMAS ACVR2A CYP20A1 ARHGAP15 TAGAP CERS4 DUSP2 CDK5R1 CCNB2 NEMP2 VNN2 SGMS2 RAC1 PIEZO1 JAG1 PLPP1 ZC3H12C MCF2L2 CAMSAP2 CYBRD1 ZNF775 IRF5 IP6K1 CD2 PDCD4 TCF19 BBLN SPAG5 MGAT5 IFI44 CNKSR3 S100A8 ADCY6 PARP16 PIP4K2A RP2 ISOC1 PDE2A TET3 CARHSP1 SLC36A4 JAML LY6G5C IL1RAP NCDN PRKD2 SLAIN2 NEO1 PASK YWHAQ L3HYPDH MSN AGO2 AZIN2 PELI3 SLC39A13 ADAM12 REEP4 IFT27 PHKG1 NBL1 GSTA4 TLR3 RANGAP1 ECEL1 ARID5B QTMAN
Column: 41467_2026_76101_MOESM5_ESM.xlsx-Tum_Tconv_CXCL13-Gene

Genes (747): ANKRD7 ZSCAN23 SNRK RIPK2 BIRC2 ZNF91 SVIL UCN TRABD2A IARS1 TMEM235 NFATC1 DCTN6 LMTK3 SOWAHD TIMP2 ZNF311 PRG4 HOXA13 KCNS1 SPTSSB SAMHD1 RIMKLB ARMCX5-GPRASP2 DENND4A PRRC2A GPR183 CRTC3 LEPROTL1 ZNF624 SEMA4D CDH12 AXIN2 NFIC ZNF704 GNA11 RALGPS2 BCL7A FBXO43 SARDH FGF9 RARRES1 CDC50B MARCHF1 OR4D1 EGLN3 LYPD3 SLC13A1 PTPRK PARP8 SLC3A2 SLC45A4 ECHDC3 LMNA USP6NL FABP2 DRC2 RAD21L1 CREG2 CEMIP2 INPP4B TIMM17B FGF11 FKBP5 VASN SGCZ ZNF556 DSEL VIPR1 STK38 RNASET2 ZNF784 OR4D9 ZBED5 GPA33 ROBO3 HBQ1 ACVR2A ARID5A ZNF703 FOXP1 PTGER4 CFAP69 CREM BMP4 XPO6 APOD FBLN7 ISM1 COL11A2 HIPK2 HRH2 HPCAL4 HMX2 MYO1D NUFIP2 EPS15L1 HOXA7 TGFBR2 TAF4B CAPZA1 SEPTIN10 RNF216 C1orf162 TMEM123 FOXE1 SARAF CYP2S1 SYNPO ANK3 CDH7 ADGRB2 TNFRSF10D AGO2 NOTCH1 VXN CXCR5 JMJD1C ADGRG6 KRT33A TBX2 HMGCLL1 CD40LG YBX3 KCNH2 BACH2 TPTE CHRM1 PLAC8 GASK1A MMP27 GAREM1 APP C19orf33 HOOK2 TRARG1 GGTLC1 ZC3HAV1 CA5B ZFP36 LCE5A ARHGEF6 SFXN1 SPMAP2L HPCAL1 ARHGAP45 C16orf86 RIC3 KRTAP12-4 DBX1 IER5 PAQR8 BCL11B ST3GAL1 ULBP2 IGIP ESYT2 CYSLTR1 PRDX2 TYRO3 TSPEAR TCF7 MBD5 FAM110D CCR7 ATP1B3 VSIG1 DCBLD2 PARD3B ULBP1 INPP5A GIMAP8 KLF3 CTSL TEX13B ELAPOR2 DNAJB6 CYP2B6 GDF10 LRRC63 EFCC1 IRGC ZNF415 IL21 KRTAP4-6 VAV1 NBPF1 ZBTB18 SLC35A2 MEX3B RGMB TMEM45B FOS LONRF1 CACHD1 GRK5 CNGA1 ARL4C KDM8 GOPC SSBP4 SHISA2 NLRP3 ZNF83 SYDE2 PITPNC1 PHF20 GRAP2 NPR1 APOH N4BP2 IZUMO3 AK5 CCND3 COTL1 EDAR CRYBG3 HIP1R MGAT4A LGR4 DCAF4L2 PRMT9 AQP7 GIMAP5 SEPTIN9 NIPAL1 RBM11 AHNAK UNC45B AGXT FHIP1A BAIAP2 SRGN APBB1 ISYNA1 IQGAP2 SPAAR MPP7 BCL9L PCLO CKAP4 TP53BP2 SCML1 ARRDC4 ATF7IP KLF2 TMEM243 MED6 CD300A FAM47B CD248 CERS3 NLRP6 IFITM1 FBLN5 OR2S2 SLC71A1 MCOLN3 IFITM5 TCEA3 PPP1CB GNAT1 TMEM63A HEMGN CRYBG1 ARMCX5 KCNA2 CRYBG2 PBXIP1 MBOAT4 TMEM268 NR4A2 C7orf57 BEST1 LPAR6 CRNN GPCPD1 GPSM3 PHRF1 USP3 GOLGA8M ADAMTSL4 COX6B2 DOCK9 MYC GSX2 TFDP2 UBE2NL GOLGA7B TRAT1 AMIGO1 TMEM163 PRKCA ZNF287 UMODL1 SH2D7 POLR2K LRRC15 SH3BP5 GPC5 ZNF831 ZFPM1 KLF12 CXADR ADD2 OSBPL8 GREM2 UGT2A2 CDHR3 ZNF331 MOV10 FKBP3 GIMAP7 CDS1 THEMIS RB1 MAP2K6 TECRL PTPN13 ZC3HAV1L ZSWIM5 MECP2 PBX4 SLC5A2 TSPAN2 ITGA6 YPEL5 ABLIM1 JUNB SPRY1 IL20 CIMIP2A GCNT4 CH25H SSH2 EPHA4 TPCN1 ERCC1 KLF5 SMCHD1 GRIN3A LRATD2 TGFBR3 PABPC1 MGAT5 EPC2 SLC29A2 TMOD2 ATG14 FAM151B PTPRN2 CNTN5 FAAH2 DRD4 B4GALNT3 CDH10 GUCY2C TMEM204 TRIM9 ZBTB42 FOXL2NB CDH19 NDUFAF6 GOLGA6L10 SMCO4 SPART MICU3 CLEC5A IKZF1 MAJIN RSAD2 HIVEP2 CALY F2RL2 BAZ1A SULT1B1 TXNRD2 FBXO10 DNAI3 CACNA2D1 WDR86 HMOX2 PCNX4 TAMALIN ANXA1 MAN2A1 OR4D2 SPDYA COPS7A KLF6 GPRC5C MCL1 ITK PNMA2 SATB1 RALGAPA1 HDGFL3 DEPTOR SOD2 ZNF652 ATP8A2 LRRC4C TMPRSS7 EZR IFITM3 CMSS1 ZHX2 ZBTB10 HCN1 KBTBD11 TRABD CD6 RBKS USP36 FAM163A SPRY4 CCDC62 FAM117B SLC2A3 POM121L12 FZD7 ANKRD26 KCNJ15 LIPA PHLDB1 NANOS1 HECA FBXO16 EIF4G2 AASS LIAT1 CRB1 RNF212B LRP1B EVA1C RTN4RL1 PPP2R5C CILP2 PDE8B CYTH1 RGS10 TUBD1 DPP4 SHROOM1 GALNT12 ZFP36L2 NRP1 SPINT2 CUL2 SLC7A8 SOWAHA C16orf90 BAMBI SH3RF3 CYP4F2 NBL1 HENMT1 C1orf56 CHRM3 SLC22A23 IL2 OR10AG1 SBNO2 GYPC PLEKHG2 TPPP2 TXLNB ITPKB CYP2A7 LMO7 SOWAHC CEP295NL FOSB FILIP1L LEKR1 CCDC57 ETV3 SLC2A14 FADS3 EXPH5 TGFA PBX2 PANK1 MAPRE3 ZNF273 HSPH1 NOVA1 NR3C2 ARIH1 OPRM1 SP5 CFAP47 NOSIP PPP1R3B SORBS3 CD55 PPP1R14A WNT7A MCIDAS VDAC1 LRP10 FGF14 HOOK1 PGGHG XKR6 EEF2K CYP2A6 CNN2 TMEM200A IFNK SERINC5 SEMA3A COQ10A CLDN14 GIMAP1-GIMAP5 FZD8 AP3B2 BRDT NDFIP1 STK4 TNFSF8 ZNF391 SH2D3A NCAM2 PFKFB3 ABCC1 ZNF488 PPP1R15A TLCD4 SCN8A ELF2 EMILIN2 ADAD1 SPEF2 CACNA1I USP53 CHD2 ZSCAN18 CDC42SE2 FCGR2C MAN1C1 HS2ST1 PLK2 RAPGEF6 TRIM8 CACNA1H UNC93B1 CEP295 STRN3 COL6A1 PDE3B F2RL1 S1PR1 ANKRD18A TSHZ2 ARHGEF10 RAB17 C3orf52 DNTTIP2 POM121L2 FAM178B TRIM2 IGSF9B DNAJA1 MBP KRTAP12-3 ELL2 PDGFRL CMTM8 SLC34A1 TTYH2 CADM2 PTK2 TSC22D3 DCBLD1 TNS4 DLEC1 SLC12A7 UQCC2 CAVIN4 ANKAR FOXO6 PPM1L CDH9 PDCD1LG2 NBEA GRM4 AP3M2 IL7R APBA2 KRABD1 CAPSL GIMAP4 MCUB RHBDL1 REM2 SMPD2 MSN KCNJ3 CYSTM1 TC2N CHD7 ZDHHC2 CELF2 LRRC74A AVP RNF157 ADGRL3 SHISA7 ADGRE5 LDHC LMO4 COL18A1 NOP9 KHDRBS2 RGCC IGSF9 CRABP2 TTC9 SNX17 NME9 PDGFB SNX31 VPS26A JAM3 IFT140 CDK5R1 SLC19A1 CCDC110 CTH TMIGD1 RAP1GAP2 BTBD19 TBC1D15 CDC14A SLC40A1 SHISA8 GABRG1 HSPA6 CNOT6L CRIP2 CSNK1G2 COL1A2 RASA3 TSHZ3 PPP2R3C TSC22D1 FBXO34 MPZL2 KCNJ8 GCSAM IKZF3 LCAT FTH1 PFDN1 CD226 POMGNT2 RIT2 TTC21A ACTN1 MX2 MARCKSL1 RNF144A SEMA4C SC5D PELI2 IFITM2 C4orf17 SUFU PRKAR2A TNFRSF12A ABCA1 GRIK2 SMNDC1 GNAO1 MYOZ3 FLT4 TRAPPC9 ADAMTS10 FBXO41 PRKAA1 RAC3 EPHA5 SYTL3 SPEG MAML2 LRRFIP1 TERT SATB2 TNFRSF10B DNASE2B RNF19A FOXL2 TMEM184B GLB1L2 GLOD5 CHRNB1 MAP3K4 GSE1 PER1 SLC22A17 TULP2 SCYL1 PTPRC LUZP2 DGKZ TMEM156 CYP2U1 GPX5 IL6R RTN4IP1 ARMC12 CMPK2 GPX6 MSMB RAB40AL EREG CACNA1E SMC1B FAM184A ARF3 FAM177A1 ENPP2 IQCN MAFA ST6GALNAC3 SI AREG SLC38A2 DSG1 MAPK10 CYB561D1 RNF125 SELL TPBGL ERBB4 IL1RAPL1 UBAC2 LDLRAP1 DGCR6L TACR3 MAP6D1 SPON1 IFI44L ZBTB16 PCDH9 IMPA2
Column: 41467_2026_76101_MOESM6_ESM.xlsx-Tconv_N_CM_T-name

Paper: PMC13586225 (part 5 of 11)
